Paper: PMC8256362
Gene lists read by software from the paper's tables and supplementary files (Rummagene). Names were converted to human gene symbols, whatever the organism studied; row order is not kept.

Column: JCMM-25-6289.nxml--Cytoscape_cytoHubba
Caption: combined to screen key genes that may be related to oocyte ageing. The top **3**  Identification of hub genes by degree and MCODE score of the Cytoscape softwareNameUBE2CCCNB1UBA52UBCMAD2L1EXO1SKP1ESPL1GTSE1PRC1ASF1BKIF4AKIF11UBE2V2CDC34UBR1UBA1
Genes (29): CREBBP, UBE2V2, KIF11, MAD2L1, EXO1, UBA1, PA2G4, ASF1B, UBR1, NCOR1, PSMA5, UBE2C, CDC34, CCNB1, SUMO1, UBC, EZH2, PRC1, RAC1, NCAPD2, SKP1, FOS, RUVBL2, SIRT1, GTSE1, EP300, ESPL1, ACTR2, UBA52

Column: JCMM-25-6289.nxml--Degree_MCODE_score
Genes (24): UBA1, PRC1, HERC6, RNF14, KIF11, UBE2G2, CCNB1, SKP1, UBA52, MKI67, ASF1B, SKA3, UNKL, ESPL1, MAD2L1, KLHL20, UBR1, UBE2C, UBC, KIF4A, CDC34, GTSE1, FBXL12, UBE2V2

Column: JCMM-25-6289.nxml--Unnamed_4
Genes (17): SKP1, EXO1, UBR1, UBA1, PRC1, MAD2L1, GTSE1, CDC34, UBE2V2, ESPL1, KIF4A, ASF1B, UBC, CCNB1, UBE2C, KIF11, UBA52
